Paper: PMC6242974
Gene lists read by software from the paper's tables and supplementary files (Rummagene). Names were converted to human gene symbols, whatever the organism studied; row order is not kept.

Column: 41598_2018_Article_35125.nxml--Gene
Genes (9): GADD45A RPLP0 BBC3 PPP1R15A ACTB GAPDH GADD45G DDIT3 CPT2
